Paper: PMC6312402 (part 7 of 14)
Source: Rummagene, which extracts columns of genes from supplementary tables. Genes are given as human symbols even where the study used another organism, and not in the table's order.

Column: elife-41460-supp2.xlsx-GEEX_2-GeneID
Caption: in most cases more than 90% of bEXOmiRs were recovered upon EV fraction sequencing (**Supplementary file 2**)  Data from all sublibrary screens with bEXOmiR recovery rates
Genes (2298): ZNF586, ZNF600, DLX6, SMAD5, PRIMPOL, RBM26, NR4A1, PITX2, POU5F1B, ZNF577, RIOX2, HNRNPA1, REPIN1, NOP53, ZNF350, TRIP13, NPM3, DCTN1, DPRX, TRPC3, HES7, EIF2S2, POP5, XPO5, MDP1, MED13L, FOXQ1, CEP104, ZNF710, EEF1D, ZNF44, PRICKLE1, ANKRD1, ZSCAN32, SMYD3, CHAMP1, H4C11, KLF3, KRTAP5-9, GIN1, POLR3E, TCF21, TBX19, VAX1, ZNF385B, ZNF445, DZIP1, CENPK, PRR12, ETV2, ZBTB7A, ZNF16, MIS18BP1, HNRNPA2B1, ZNF691, MAGOH, ZNF440, DNAAF9, KDM8, PHF5A, RECQL, HDGFL2, SNRNP27, ZIC5, ZNF654, CCDC71, PDCD7, ISY1, MED15, PPFIBP2, ZNF292, OSTF1, ZFP90, ZNF579, BRF1, IRF9, TRMT11, ZNF90, PRPF40A, ZNF510, RNMT, ZNF528, ELOA2, POU2F1, TFAP2E, SPNS3, MED28, NHLH1, ZNF628, ZNF17, TOX2, MBNL3, ZNF705G, IGHMBP2, EGR1, QARS1, ZNF821, TAF8, TAF13, PAIP1, KCNH3, ZNF800, NFATC4, MED23, ZNF625, HOXA1, ATF7IP2, ZNF222, GNL2, ZHX3, DHX33, PAIP2B, ZNF467, BICD1, ZNF717, RFX8, ZC3H14, MKX, KHDC4, FOXD4, UBN1, RRP12, ZNF208, ZNF174, HOXB7, EXOSC9, DMRTA1, FOXJ3, DND1, SOHLH1, THUMPD1, SIRT6, ZNF396, SOX3, OAS3, GON4L, KRABD3, ARID5B, ZNF230, SSX3, ZNF550, MED9, TCEAL1, RFC2, USF2, ZIM2, MED4, ZNF626, DNAJC6, GLIS3, SP2, TGIF2, ZNF644, ZNF20, KDM5A, NSA2, FIGLA, HNRNPL, KIF3C, SCAF4, ARX, BUD31, ZNF549, TCEAL4, CFAP20, BOLL, PAWR, ZNF526, ZNF343, ZNF296, PARP14, CDC40, SNIP1, ORC1, PHAX, RBM42, DPH2, NOP2, ZNF324, RSL1D1, FEM1C, ZBTB7C, HOXC12, ZNF404, ZNF419, ZHX1, FOXB1, ZC3HAV1, ZNF141, DUXA, RAB11B, ZNF132, H4C16, HNRNPM, BNC2, GPBP1, CEBPE, HMGXB3, EIF4EBP2, ZBTB22, HHEX, UTP25, ZNF254, SUN3, TAF1B, ASAP1, EGR3, EIF1AX, RPP30, ZNF669, ZNF157, TBX4, PNMA1, RBM20, ZNF561, ZNF799, KCMF1, ZNF596, GLYR1, PKNOX2, RFX3, PGP, GSC, LHX3, SF1, BOD1L1, AEBP2, RBM12B, HOXD12, ZNF280D, GMEB1, FOXJ2, HSFX1, ZNF285, ZNF446, LARP7, KDM3A, PER3, NPAS1, GNAT3, ANKHD1-EIF4EBP3, MECP2, TMEM235, GTF2A2, YEATS4, ZNF695, ZNF274, ZNF572, PTBP3, TUT4, ZNF140, KHDRBS2, TNRC6A, NFIA, HIVEP1, GEMIN4, PHF2, CST2, TCEANC, BYSL, RBM10, NFYA, ZBTB12, GTF2IRD2, ZNF479, PRDM12, NAB2, SCAND3, TRUB1, ZXDB, RBM19, ZNF750, FAM171A2, PLEK2, TIPARP, ELF2, BARX1, FOXD4L5, NR2C2, KANSL1L, TAX1BP3, CELF6, ZFP91, POU3F4, KATNAL1, SP5, TGIF2LX, ZFHX4, ZNF48, ZC3H10, RPL6, STAT2, MAGOHB, TIGD7, ZNF80, IMPACT, ZBTB35, TRMT10B, ZNF775, TBL1Y, TPRX1, MSX1, ZFP36L2, ELP4, RCOR2, ZNF662, NOTO, ANKAR, ZNF576, ZFP41, CIAO1, RRP1, ZNF785, ZNF749, GATA5, RGS11, PALD1, ZNF83, SNRPN, DSCAM, CDX1, KLF16, TSHZ1, PTOV1, HEY1, ZNF584, CPEB2, TFAP2B, SKOR1, GTF3C1, SWAP70, ZNF430, RPAP1, HIVEP2, RNPC3, FEZF1, SRXN1, ZNF787, HCFC2, AGO2, EXOSC3, ZNF233, H1-5, LRRC2, TBX1, ZNF559, TSN, GBX2, ADARB1, RO60, NANOS1, CNOT9, KIF4B, ZNF613, ZNF441, SOHLH2, SATB2, KRTAP9-9, TCF7, GEMIN5, ARID3A, NANOGNB, SUGP2, CUX2, SAP30L, PRDM2, LIMD1, RPL21, DLX4, ANKRD54, CARHSP1, ZNF786, ZFX, MED12L, NOP10, DUSP5, ZNF648, PQBP1, ADAT1, RBM14, BAZ2A, CCNL2, ZNF439, ARHGAP22, ZNF214, RAD54L2, PHF1, MAK16, ZBED3, FRG1, SKI, ZNF575, HOXA5, EID2, ZNF540, ZNF426, ZNF79, ZNF506, LGR4, MLXIPL, ZBTB49, EIF3I, DEPDC4, SETD2, ZNF98, ZNF197, ZNF616, ANKRD45, RWDD2B, MACROH2A2, EFCAB6, ANKZF1, ZNF845, RBM47, GPN1, CTCFL, ZNF567, TRMT61A, ZNF189, SLC29A2, THAP11, ZHX2, ZNF777, NRBF2, CPSF4L, MED24, ZC3H6, NKX2-5, QRICH1, ZNF705D, TCEAL8, HBS1L, ATMIN, YKT6, RHOXF2B, VAMP7, ZNF554, THAP10, HLA-DRB5, GCM2, RBM46, ZNF711, ANKRD33, CWC22, PITX1, GLIS1, PAPOLB, ALX1, MED18, SRY, MAML3, GABPA, APLP2, DHX34, SOX5, H3C13, ZIC1, ZNF358, CDX4, ZNF251, SMN1, RBM38, DDX46, DDX50, EXPH5, RNASEH2A, ONECUT2, NOVA1, ARHGEF10L, ADNP2, HOXC9, KLF17, EXOSC5, ZNF469, STX5, ZNF407, ZNF317, ZNF557, MYT1L, GEMIN2, MED12, NAA16, ZC3H18, H2AC25, RWDD4, ZNF444, GSX2, SF3A2, ZNF28, ZNF420, ASCC1, NMD3, LCOR, SCAF1, FAN1, RBM6, HOXB2, ZKSCAN5, AIMP1, SCML4, ZKSCAN3, PTBP2, TOE1, RBMS2, ZNF547, DDX17, NKX6-3, HOXB5, EIF1B, YBX1, ZNF136, IRF2BP1, SDCBP, ABT1, RRP9, DMRTA2, ZFP28, DDX21, RHOXF2, TFEC, PAX1, RBAK, ZBED1, ZNF32, RWDD1, EIF4H, DNTTIP1, PRPF38A, ZNF512, ZKSCAN2, RAB27B, CWF19L1, ZNF385A, EIF3CL, NOP9, ZNF783, SHQ1, RPL29, NOL6, ZNF114, ZNF41, CTPS1, ZNF491, GTF3C3, H2AJ, MEF2D, TAF4B, SNRPB, MED20, ZNF837, ZMAT4, CACTIN, ZNF629, DZIP1L, RAPGEF3, SALL4, NAT10, GLIS2, TFAP2D, MND1, EBF1, H1-7, RBM27, HES2, KLF13, AKTIP, MED21, ZNF432, HNRNPA1L2, RNASE6, UBN2, ELAVL2, KIF22, ZNF713, FOXR2, ZNF253, JMJD1C, ZNF277, ZNF415, ZNF333, SREK1IP1, THAP3, ZSCAN5A, SRCAP, DHX57, YY2, ZNF532, PRDM1, NELFB, MEIS2, ZNF133, KDM5C, FOXP4, FOXM1, ZNF33B, LBX2, NCBP2, PLXNA4, ZNF121, ZNF681, CPEB3, EXOSC8, DVL3, ZNF135, ORC4, NEO1, ADAP1, ABTB3, SRSF1, NKX2-6, NSMCE3, BICC1, NAT14, CTNNBIP1, CEBPZ, ZNF641, MTA3, HELQ, LRFN5, MTREX, AGO4, VPS72, IRF2BP2, KIF13A, FOXP1, POU3F3, MYF6, FXR2, LSM4, NOVA2, IRX4, ZNF804A, ZNF705B, FOXK2, MYRF, RBPMS2, KLF12, ZNF394, RHOXF1, SLBP, RPS4Y1, ZRANB2, ZFP30, CASKIN1, HNRNPUL1, SF3B6, CPEB4, ZNF138, ASCL4, SKIC8, ZNF585B, ZSCAN31, GABPB2, SERTAD1, ESX1, GATAD1, ZNF574, PROX2, AGO1, ZMAT2, LRRC47, RPP40, RNPS1, MIDEAS, GBX1, ZCCHC8, ZNF671, PDCD2, MIER3, METTL24, PTPRCAP, U2AF1L4, TAS2R20, ZNF517, SCRT2, RBMX2, CIZ1, L3MBTL2, EGR4, KDM3B, TCEAL2, SMG6, RFC3, NTN1, PRM2, NKRF, ZNF471, NFYB, EMX2, NTN3, RAN, MXI1, CDKN2AIP, SSU72, RCOR1, GZF1, ZNF524, SMPD3, UPF3A, PARP12, NFIC, ZNF619, PLXNA1, SRSF12, LENEP, ZBTB11, ZSCAN21, EMX1, GMEB2, ZNF639, ZNF234, ZNF675, PBX3, DKC1, CNOT3, CENPH, RPL27A, ZNF546, WDR12, ZNF770, EOMES, NR6A1, EIF4E2, ZNF689, TIGD6, ZNF501, ZNF804B, INO80, IRF5, EYA4, ZNF84, PABPC3, ZNF805, RBM4, ZNF573, NHLH2, H1-10, DDX60, ZNF652, TRUB2, ZNF235, KASH5, DICER1, PUS7L, OTP, CREG1, ZC3H3, CSDC2, TNRC18, MSH5, ZNF589, PBDC1, ATXN1, H1-8, MED8, RAB27A, ZNF682, ZNF544, PRPF40B, SOS2, TAF1C, RPF2, BNC1, SETMAR, ZNF813, CITED1, DNASE1L2, TBX10, SETDB2, SRSF9, RPF1, PHF21B, ZNF12, ZNF791, RCAN1, ZCCHC13, ZFP57, ELOF1, SYT7, ARID2, RPL39L, MXD4, RIMOC1, OSR2, ATN1, HOXD4, ESRP1, ZNF367, MED16, TAF1A, KLF1, FOXL1, TCF24, SP100, ZNF527, JMJD6, DHX38, HP1BP3, TRMT5, ZNF551, LBH, ZNF534, HAND2, LRRFIP1, MACC1, SIX6, VEPH1, MED25, NIFK, ZNF560, SIX3, TLE6, DAZ1, DTD1, ABLIM1, ANKRD17, SSBP4, PKHD1, CPSF6, ZNF354B, TTF2, SOX13, GTF2F1, BHLHE41, RIGI, ZFP62, ZNF287, POLDIP3, CLOCK, ESS2, ZNF256, DDX24, RTF1, HMX1, ZNF736, ZNF483, BCORL1, TRANK1, PARN, EIF3L, ANKRD34B, ZNF300, DDX56, VEZF1, ZNF181, ZC3H8, SETBP1, DRAP1, KLF2, ZNF677, ZNF773, PRPF38B, ZNF823, CHMP4C, MED31, MYOG, HOXC5, HOXC10, FIZ1, MED17, FIBIN, ZNF397, RBMY1B, ZNF69, ZNF512B, TERF2IP, KDM4D, KIAA1549, MSL2, ZBTB18, ZNF716, MAFA, GEMIN7, ZNF558, NKX2-3, ZNF93, NEMF, NYNRIN, ZRSR2, LSM11, SLC22A17, ZNF43, ANKRA2, MRTO4, RBMY1A1, SOX14, H1-6, ATL1, RBMX, VGLL4, SRSF7, ZKSCAN7, TNP2, VIRMA, PURG, GSX1, ZNF556, ZNF34, SRSF6, SNRNP70, EN1, PHOX2A, SNRPG, IRX3, FUBP1, AHRR, SPIB, TEKT1, NFIL3, SMARCD1, ZNF519, SUPT7L, ZNF721, ST18, ZSCAN30, EIF3G, ZNF454, ZNF599, H4C8, TICAM1, ZNF835, BAZ2B, FOXD1, ZBTB2, GTF3C6, CTR9, GTF3A, GTF3C4, GPR155, ZBTB34, GTF3C5, WWTR1, GLI4, ZNF618, MCMDC2, PUF60, TRPC5, MYT1, SPATA7, TRMT1L, NELFCD, ZNF490, ANKRD11, MCRS1, TENT2, TNIP1, CELF3, SNRPD1, RBM22, SLTM, SMAD1, ORC6, ZNF660, KLF15, DDX51, TCEAL5, FOXD2, TEAD3, ZNF341, EIF2D, U2AF1, ZC3H13, IRF6, TEX15, ZNF22, FOXC2, ZNF382, PCDH1, SAFB2, NPM2, TRAFD1, THAP1, MYNN, ZNF747, IRX5, SIGIRR, ZNF582, TRA2B, ASXL1, ZNF765, ZNF438, TBC1D10C, NLRC3, EBF2, NAB1, TOX4, ERI3, ZNF250, CENPW, HMGN2, ZDHHC19, SOX17, MED11, ZNF326, DIS3L, RGS9, NIP7, ZNF548, ASH2L, TOX, ELOA, ZFP3, ZNF232, LSM7, THAP4, SCML1, FOXP3, BATF, AGRN, ZNF260, NCBP1, CAMTA2, ZNF26, KCNH4, TULP3, RP9, ZNF700, LHX8, ADGRA1, DAZ4, ANKRD49, DDX25, PEDS1, DBX2, ELP5, JMJD4, FOXR1, RBM23, ZNF486, PNRC1, HDX, FOXD4L3, DDX55, MRFAP1L1, CTIF, SLC22A3, ZBTB21, RRN3, PRM3, ZNF570, EIF3E, BSX, MIF4GD, SRF, TBX15, ZNF462, JDP2, MED29, PIWIL1, TINF2, MBD3L1, NAP1L4, HEXIM1, GTF2A1L, H2BC26, TIGD5, ETV3L, DPPA5, TCF7L1, ZNF620, POU2F2, ZNF581, TANC1, TADA3, ZNF500, ZFPM1, CEBPD, RBMXL2, ZNF611, HOXA10, ZNF614, METTL3, PRB3, POU3F1, CWC15, ZNF442, HOXB4, ZNF688, ZNF776, H1-1, HES4, CBFA2T2, TSPYL4, CIRSR, KLF7, TOX3, TFAP4, TDRD9, ZNF665, SSX7, TMEM121B, CREBL2, MED19, TCEAL7, GSC2, TFAP2C, IGF2BP2, GNL3, ANKRD7, PLEKHG6, ZNF281, ZNF449, TGIF1, FOXO6, POU3F2, LBX1, ERCC6L, MEAF6, TGS1, SMG5, CIRBP, ZNF160, ARL6IP4, ZNF266, SNAPC2, RBPJL, ATF7IP, H1-2, EPC1, EIF5AL1, ZNF92, BACH1, ZNF578, FAM170A, ZNF621, ZNF594, ZNF513, BCOR, SAV1, TBX21, ZCCHC17, SCAF8, GPATCH1, ZNF263, CPEB1, DIDO1, MYBBP1A, FOXB2, HOXA7, HOXC6, TRMT2A, ANKRD33B, ZNF81, BCL9L, IL10RA, HOXD3, ZKSCAN8, AIRE, DBR1, DEPDC1B, ALYREF, LMCD1, TSG101, PHF10, ZXDA, CXXC5, SCAND1, EVI2B, ZNF667, HIF3A, ZNF707, ZNF212, TEAD1, SF3B3, THAP9, DMRT3, GEN1, SKIC2, NOL4, SPATA13, GTF2IRD2B, LARP4, RFX1, EIF3H, ZNF37A, HOPX, YTHDC1, ZSCAN5B, OLIG3, CCDC81, EIF3J, ZNF337, PRDM8, BOLA2B, PHF20, LARP1, ONECUT3, ZNF701, TSPYL1, ALX4, WDR46, E2F6, YTHDC2, PDX1, BORCS8, PLXNC1, CGGBP1, CDCA7L, MSC, ARGFX, SNRNP40, TSHZ2, TAF5L, TCEANC2, ZNF565, C9orf43, MED27, VGLL1, ACRBP, DMRTC1B, EIF1AY, MRTFB, TNRC6B, RBM3, CCDC59, ZNF3, RFX5, ZNF878, RBMY1D, YAF2, SMARCAL1, EXOSC6, CEACAM16, ERCC6L2, ILF2, TOR1AIP1, NSMCE4A, ANKRD22, ATOH1, SAMD4A, VRTN, RBFOX2, ZNF239, METTL8, DEPDC7, WIZ, FOXD4L4, HOXA3, MED30, RBM4B, BTD, NFE2L3, BBX, HINFP, SLC29A3, ZNF474, NFKBIE, DROSHA, ZNF319, IKZF5, SOWAHB, RPL9, TDG, PRR3, ASCL3, CSTF1, PLXNB1, EBNA1BP2, EMG1, FAM32A, DUSP28, CSTF2T, ZBTB7B, ZNF674, ZNF398, ZNF624, ZNF768, ZNF764, ZNF771, HOXB6, SRSF4, LSM2, NFIX, ZSCAN9, PCDHB13, ZNF514, ZIM3, BRMS1L, TOP3B, ARID3C, GDF11, FGD1, ZIK1, RFX7, SORBS2, MDFIC, EGR2, ZNF774, YEATS2, ZBTB14, ZNF530, SP6, IKZF2, ZNF354C, POU6F2, POU6F1, UTP20, TRNAU1AP, KLF10, TARS3, ELF3, ZNF610, HIVEP3, ZNF587, SPDEF, POU4F2, ZNF697, RRP1B, PAX4, ELL3, PRDM9, MEF2A, UTP6, GRWD1, ACAP3, POLR1E, ZMAT5, ZNF14, NCKAP1L, ZNF75A, ZZZ3, CELF5, NKX1-2, BCL6B, RASSF7, ENTREP1, IRX1, ZSCAN25, ZNF225, FBL, NACC1, MTHFSD, RFX6, H2AP, EEPD1, ZSCAN4, EBF4, ZNF564, ZFHX2, ZNF417, UBTF, ZSCAN16, ANKRD16, FEM1A, VGLL3, TFIP11, ANKRD44, SHOX, SART3, ZNF638, ANKRD10, CHD1L, RCAN3, SALL3, BRD9, LARP4B, AHDC1, ZNF23, RAX2, ZNF852, TCFL5, ZNF766, HABP4, RBPMS, ZNF101, ZNF184, SNAPC4, DDX43, PRDM5, THAP6, SP4, BRWD1, VENTX, SOX18, ZBTB26, SLX1B, APOBEC3B, ZNF268, TNP1, ZNF772, TIGD2, TEKT4, GTF3C2, ZNF207, RBM12, HMGN4, MYF5, NKX6-2, ZNF480, SALL2, COPS3, ZNF106, ZNF248, BDP1, DNAAF10, SKOR2, SP140L, MZF1, MESP1, ZNF827, GEMIN6, LHX4, PRDM15, HIRIP3, HOXA2, ZFP37, H2BC5, APOBEC3F, ZNF107, FTSJ3, PUSL1, ZNF493, MTA1, STAM, ZNF655, MBD1, RYBP, CELF4, PRDM13, KLF8, ZNF395, ANKRD35, ZNF329, TRA2A, HELB, PROX1, TIGD1, OVOL2, ZNF57, H3C15, PRPF6, SAMD4B, EID3, FOXD4L1, ZNF704, SP110, ALX3, SSX5, C14orf39, HOXB8, LARP1B, DMRT1, CASZ1, EIF4E3, ELAVL3, ZNF304, TAF3, HES3, FERD3L, TLE2, DIP2B, ZFP14, ZNF416, SKIDA1, SUPT3H, TRPV6, ZBTB6, ZNF782, UTF1, NSUN5, KMT5C, GPATCH3, DEPDC1, EHF, ZBTB33, SYTL4, DIAPH1, ZNF431, ZNF354A, ZC3H4, BPTF, ZNF180, ZNF362, NFKBIL1, ZBTB39, WNT9B, H3C12, SNRPB2, RBMY1E, UBP1, CENPS, ZNF91, ZNF678, SERTAD2, ZNF33A, TGFB1I1, ZSCAN22, PRPF39, DUSP29, ZNF730, ZNF282, ZNF562, DDX53, GPATCH8, ARID3B, BPNT1, NUP210L, HIC2, ZNF503, ZNF383, ZBP1, NMI, RBMS1, PHC3, ZBTB37, MYEF2, ZNF124, ZNF555, ZNF569, RBM18, DBX1, BOLA2, EXOSC10, ZBED4, ZNF460, ZNF284, UPF3B, RBM48, NUFIP1, H1-4, PGBD1, FOXF1, ATP6V0A1, ZNF320, PAK1IP1, MTF1, POP4, ZNF451, SIX1, ZBTB44, EEF1B2, EIF2B1, RELL2, TSC22D2, PTF1A, NAF1, GTF2E2, ZNF740, PLXND1, CXXC1, TIGD4, PKNOX1, ACD, TRIM16, FOXD3, KATNBL1, SURF6, SRRM2, DISP3, SCML2, BTF3L4, PWP1, ABLIM3, CREM, SSBP2, PRDM14, EBF3, VSX1, ZFP82, SMARCA1, VGLL2, NKX2-4, UTP3, SNRPF, HNRNPR, POLR2J2, DOHH, SRSF11, LARP6, LHX9, RAPGEF5, SNAPC3, ZNF680, KRTAP5-1, H4C3, TANK, CSDE1, TEP1, IKZF4, ZFP2, FOXI2, RBMS3, ZNF836, TRMT13, AHCTF1, NFAT5, ZNF322, ZNF155, APOBEC2, ZNF816, ZNF182, ZNF275, PRDM4, ASH1L, CPSF7, RBM45, RLF, FEZF2, DACH2, ZNF418, ZBTB20, ZNF429, FOSL2, SARNP, SHANK3, EFTUD2, ZNF829, ORC5, ELF5, ZNF276, THUMPD3, FUBP3, MAP6, SOX6, RSF1, AARSD1, VPS4B, CXCL6, POLR1F, MDFI, KCNH8, DRGX, ZDHHC11, ZNF679, HSF5, RAX, ZNF142, ZNF684, FANK1, ELAVL4, HR, FGF22, SUSD2, SRRM1, HMX3, HGH1, ZNF568, DMBX1, HAVCR1, PDCD6IP, MXD3, HOXB3, ZBTB47, MED7, BACC1, PBX2, LIN28A, PAXBP1, ZNF134, MED22, MED14, LMX1B, TAF4, FOXN1, SIM1, RMI2, HSFY1, PABPC1L2B, FOXH1, KLF9, GTF2H2, ZNF784, ZSCAN10, TGIF2LY, BATF2, ZNF763, ZNF516, TANC2, SORBS3, CITED4, ZNF410, SIX2, ZFP1, HSFY2, BMAL1, TNS4, THAP7, ZNF175, RAB11A, ZXDC, RBM28, SLC4A1AP, ZNF780B, ZNF347, FOXN4, ZNF729, ZBTB43, ZBTB46, CHURC1, SACK1B, SLC9C1, DDX41, TBC1D10B, TFDP3, INSM1, ZNF841, PRDM6, NPAS2, GRHL3, TCEAL3, SLC26A3, SUDS3, ZNF672, RRP7A, FOXE3, ARID5A, PKHD1L1, SMN2, ZKSCAN4, DMRTC2, ZNF843, KHDRBS3, SUN1, ZNF606, ZNF583, HOXD1, MIXL1, RBM17, RALA, BHLHE40, NFATC2, SRSF5, EVX2, MEIS3, PRRX2, TBX20, STRBP, DNTTIP2, ZNF302, LZTR1, RFXANK, NOC2L, ZNF630, RPRD1A, ASF1B, USF1, ZSCAN2, NOL10, ZNF335, ZNF414, MSGN1, ZBTB48, TAF9B, EVX1, ZNF77, KRABD2, EIF3D, SF3B5, BHLHA9, HOXD10, SPEM1, ZNF536, ZFP92, JRKL, FOXJ1, ZNF365, DCP2, ZNF200, SACK1G, TBX6, ZNF195, TRERF1, HNRNPCL1, MAP1S, SAP18, NUFIP2, ZNF219, ZNF433, ZBTB25, NPAS3, IRF2, CHRAC1, ABI2, EXOSC2, ZNF213, ZNF273, WBP4, THAP2, RIPPLY1, RBM43, BANF2, ZNF627, MAFG, PNRC2, NOM1, LHX6, TAF7L, MRO, CNGA1, LCORL, ZNF177, NFIB, ZNF385C, TCF15, LRFN1, ZNF30, MAGED1, ZNF428, VCAN, WDR36, ZNF653, NOP56, NR1D2, GTF2IRD1, ARHGEF2, MIER2, LRCH4, HDAC11, ZNF267, PHF12, ZNF529, SRSF10, INSM2, ZNF746, EAF1, CREBRF, RSPH4A, SRBD1, ZNF839, GATA2, ZNF552, ZNF19, ZC3H11A, MSX2, RBM11, OTOP3, ZNF366, MBD5, GRM6, TULP1, STOX1, HOXD9, HEXIM2, ZNF35, DMAP1, RAPGEF6, ZNF346, CMTM7, FOXS1, ZNF593, ZNF543, MED26, NRG1, SEMA4A, ZNF706, RPA4, RPL22L1, MRI1, REXO4, NFKBIZ, MSANTD4, GAR1, IFT54, PTPN20, EIF4ENIF1, LIN54, FRMD5, CPXCR1, ANKRD46, DVL2, UTP18, ZNF507, SUGP1, LSG1, RFX4, LSM1, ZMAT1, PHF3, TADA2B, DGCR8, LSM10, CDH16, P3H4, TMPO, ZNF154, ESRRB, FAM153A, HELZ2, TEAD2, ZNF18, FGFBP1, RFXAP, BMAL2, ZSCAN1, RAVER1, ZNF580, ZNF211, ZNF875, LRRC63, ANKS1B, ZNF25, CYTL1, ZMYM4, MTPN, PLEK, DMRTB1, TCERG1, COPS4, ZNF318, ZNF649, POU2F3, ZNF45, SHISA8, VAX2, THOC2, ZNF423, CSTF2, HELZ, PTPRQ, PABPC1L, SLC2A4RG, PABPC5, ZNF74, RAB35, PDCL2, ANKRD55, TCEA2, THOC3, RBBP5, DHX58, RAVER2, KLF5, YY1, SNAPC1, SPTBN5, DDX59, VTA1, ZNF860, NLRC5, LDB1, EXOSC4, TSNAX, PUM1, FMR1, HES6, CREB5, SNAPC5, COIL, ZNF792, SFSWAP, KLF11, LEUTX, PITX3, CPSF3, MYRFL, ABRA, KMT5B, LMO3, ISX, DMRT2, TRIP4, SCAPER, REXO1, SMAD9, TARBP1, RGS7, BRD7, PRB4, PREX1, NFRKB, ASAP3, ECD, ZNF793, ZNF778, HLX, ZNF345, ZNF676, ATOH8, ANKEF1, LDB2, ZNF808, TBX2, POP7, RAG2, AGGF1, ZBTB24, WDR83, PTRHD1, HES5, ZNF705A, ZNF257, AGO3, SLC38A4, ZNF789, NRARP, SNRPA1, ADNP, ZNF76, SSBP3, H1-0, ZSCAN29, TBX18, KRABD5, IRX2, IRX6, FGF18, SP8, ALKBH8, ID3, SPZ1, ANKHD1, HELT, RPS19BP1, MYPOP, SP140, MESP2, THAP8, ZNF511, ZNF485, RPL26, SLF1, ZNF683, DHX35, ZNF205, GRHL1, TIGD3, CPSF2, CREBZF, IRF7, TBC1D10A, ZCCHC9, CDCA7, NKX2-8, EIF4EBP3, TBPL1, BASP1, TOP3A, GEMIN8, KAZALD1, HMX2, ZFR2, RORC, ZBTB4, HOXC8, CIAO3, BACH2, ZFR, ZFAT, SNRNP48, ZNF223, SOX12, POU4F3, CNOT6, SATB1, NLE1, NXF3, NOBOX, SPIC, SIX5, HMG20A, HNRNPH3, HGS, LYAR, ZNF664, MED10, ZNF224, RFX2, OIP5, ZNF566, MTF2, TAF6L, ZNF703, USF3, FBN1, PARPBP, RRP36, EIF2B3, ZNF165, GTF2A1, MED6, EXOSC7, BRF2, HOXB13, ZNF70, ZSCAN23, ZNF468, RRS1, NRL, PABPN1, ZNF461, DENR, ZNF541, BZW2, ZNF280A, TRMT10A, ZNF385D, ZNF391, ZFP69, FOXN2, EIF6, SMYD1, DCAF6, SLX1A, BARHL2, UTP14A, BHLHE22, DNMT3L, MIER1, ABCF3, LSM8, ZBTB38, YAP1, TCF23, PLXNA3, ETV7, SIM2, HTR5A, CST1, MED13, PHF8, ZGLP1, RALY, GCFC2, DNASE1L3, BARHL1, SOWAHD, ZNF597, NSUN6, KDM4A, ZMIZ1, SUB1, POU5F2, TCF20, RPL7L1, ZNF518B, ZNF592, ZNF425, TLE5, PIR, ZNF484, ZNF623, EIF1AD, TRPV2, ZNF280C, ASCL5, KMT5A, ZNF615, RBM44, ZBED2, ANKRD42, ZNF714, HOXD8, NKX3-1, SAP30, H2BW1, MTA2, IVL, NOCT, ZBTB45, ZCRB1, RBMY1F, SOX8, ZNF831, NANOS2, CELF1, CC2D1A, ZBTB10, FOXE1, ZNF470, GATAD2B, UTP4, SALL1, RSRC1, HOXA6, ZNF311, H3-4, TCEA3, TCF4, ZNF790, KCNH1, OSR1, SMARCD3, TUT1, SP7, PHF6, ESF1, WASL, AKNA, ZIC4, LSM5, POLR3C, MCOLN3, FOXP2, LMO4, KCNH5, ZBTB32, ZNF148, MAZ, SRA1, ZBTB1, ZNF221, ZNF585A, EIF3C, SOX30, ASCL1, ETV3, RBFOX1, IFIH1, GRHL2, SMARCD2, FOXK1, DEPDC5, MPHOSPH10, ASCL2, ZBTB41, TLX2, TEAD4, ZNF286A, KRR1, ZUP1, SSH1, DEAF1, ZNF169, SOX7, SERTAD3, SPI1, NFE2, PABPN1L, HMGB4, DDX27, CELF2, MCM9, ZNF709, ZNF334, TBXT, ADAD2, TLE3, DHX40, TMEM131L, ZNF215, TEF, PRPF18, PRKRIP1, ZNF408, ZFP42, LEO1, ZNF71, ZSCAN12, CNOT7, UNCX, TBPL2, POT1, PRDM7, PAPOLG, ZNF99, CRAMP1, MBNL1, NARF, ZNF226, ANKS3, BHLHE23, ZNF571, ZNF605, JARID2, CENPT, HENMT1, ANKRD6, POGZ, SRRT, EXOSC1, HAT1, HOXA4, ZNF227, ZNF687, IGF2BP3, DDX47, REM2, HNRNPAB, KRI1, PAIP2, TCF19, PPFIBP1, GCM1, ZNF699, HMGB3, ZFP36L1, ZNF100, RBM41, DCDC2, AP5Z1, ZNF780A, ELL2, SIN3B, ZNF283, TBR1, SNRNP35, MAEL, EYA3, ZNF75D, MYOCD, ZNF143, ZNF496, RBMY1J, MRGBP, ARID1B, CLIP2, DEPTOR, ZNF7
